Paper: PMC8355668
Gene lists read by software from the paper's tables and supplementary files (Rummagene). Names were converted to human gene symbols, whatever the organism studied; row order is not kept.

Column: etm-22-04-10502.nxml--Gene
Caption: did not exhibit any linkage disequilibrium cluster. Data on the SNPs are presented in **Table II**  Information of 21 SNPs in the present studyMIR1973, TRMT112P1FLRT2, GALCESR1BAZ2BCALM2P1, CASC17KLF12, RNY1P5ZNF385BRPL10P13, PHLDA1ATF1PARP4ACVR1, UPP2GRIA1PLCE1YTHDC2, KCNN2ACYP2ARL5BAP1G2SCML2P1, LAMA1KCTD1EFCAB1, SNAI210-Mar
Genes (11): BAZ2B ATF1 AP1G2 PLCE1 GRIA1 ZNF385B PARP4 ACYP2 ARL5B ESR1 KCTD1
